Paper: PMC11761939 (part 1 of 3)
Source: Rummagene, which extracts columns of genes from supplementary tables. Genes are given as human symbols even where the study used another organism, and not in the table's order.

Column: mmc1.xlsx-Table_S2-Table_S2_Differential_expression_genes_from_pairwise_comparison_between_chickens
Genes (944): SOCS1 UBE2K NSA2 KANSL1L PLCXD3 NCF4 PIK3CB WDR35 KAZN GTF3C6 GPR156 ABCG2 TRAF6 KIF13A SMC6 SLC16A2 PHIP PNPLA2 ANGPT1 PCSK5 NEU2 RASL11B APBB1IP ERLEC1 SMCR8 IFRD1 SCX RBL2 FSTL3 ASB1 PIGL DST MYO7A PLEKHN1 MC1R CLCC1 AMY1A UTP15 RAB11FIP2 IKZF2 PGAP3 PCDHGC5 HAS2 MOCOS MCRS1 GMNN LCP1 HERPUD1 NRIP1 HPD JOSD1 ANGPTL5 AP4E1 CKAP2L RARRES2 KCNA3 ERRFI1 SOX11 RNLS GTSE1 TPD52L1 SFRP2 BCL11B MINDY4 CHD7 SOX13 UPK3A MRPL50 LY6E XPA SIN3B SYT16 FBXO15 CREG1 SERTAD2 KCNB2 MOXD1 FOXP4 MACROH2A2 RHOBTB3 NHSL3 RMC1 ZNG1A PPFIA1 LRRC17 SOX8 RMI1 IFIT5 SVOP CDC42BPB ZNFX1 RHCE KAT6B PORCN SPTY2D1 NMNAT3 MTHFD2 MCM5 SLIT1 COL1A1 NCMAP ABCC8 CALHM2 PRDM1 UROC1 CYP11A1 POGLUT2 TBPL1 C1QTNF2 CNOT7 IPO11 ACAA2 ISLR2 TRABD2B TNFAIP6 NFIA PNPLA4 ACSM5 INCENP ADSL P2RX7 SACK1B UPF2 TLR3 HECTD4 TOR1AIP2 MAP1A CD86 CORO2B TMEM51 L3HYPDH FBXL8 SRSF5 NDC1 KIF18B MBD5 SLC38A2 APLNR GZMA ZMYND8 GABRG3 NUCKS1 COL5A1 BNC2 CDKN2B IDUA DHX29 IQGAP1 SAMD11 CMC4 SLC35C1 IWS1 HLCS PLCD4 NDUFS4 LRMDA CEP85 RHOG TMEM178B MBIP RRM2 SLC16A7 GFPT2 ARRDC1 DENND1B KIAA1549 PRCP SEMA3B ALPL ACAP1 CCNC DHX58 JAM2 MAPDA KIZ RUNX1T1 EFR3B CDK7 CENPL IFI6 CCDC88C ZNF750 FBP2 STK32C AP4B1 CCNDBP1 PLS3 ATP7A GPR174 ACOT9 CARNMT1 TRIB2 ELL2 ASB5 DUSP29 ZFAND1 GGA3 CUEDC2 GPR27 GTF2H1 MRPL18 APBA1 HACL2 TAPBPL CYTH3 PLAU SNRNP48 PLAC8L1 DIP2A APRT SYNE2 CGNL1 ANGPTL1 SHLD3 SLC35F1 CTNNBIP1 FBN3 TRH APOD POFUT1 LHFPL2 GJD4 ZHX2 NCOA7 ANKRD66 C1QA MND1 GLG1 STAU2 SLCO2B1 ACKR4 LAMC1 FAF1 CSRP2 TBC1D8 NCOA2 CX3CL1 TMEM248 RBM43 RGS1 ARSI GNLY DZANK1 BOK PLPP3 CNRIP1 REV3L DTWD2 EPHB6 NUFIP2 OSR1 PPP1R10 ADAMTS5 MALT1 GINS2 TNMD MBLAC2 CELF1 ART4 SPDYA HLA-DMA UBE2W GAS6 GIMAP1-GIMAP5 AFTPH FAM124A TSTD2 ERCC3 ZCCHC2 PLCXD1 BARD1 ANK2 KIF1A LCP2 GP9 HMCN1 OGN TLE3 MRPS18A KLHL15 TAPT1 EFHD1 SMIM18 SARNP CCDC91 HTT MAPK10 SLC25A16 ZCCHC14 SNRK IGFBP4 CABP2 IGDCC4 DAPP1 RAF1 AP3S1 RARRES1 DDX60 GALNT15 ABCB6 AASDH CCNG2 SOX10 CCL4 LPAR4 TCERG1L PHF20L1 CNTNAP1 FASLG IL4I1 DGAT2 PSIP1 RNF217 TAMM41 RFC1 WDFY2 NUDT3 BTN1A1 TBXA2R DIPK1A HSPB7 ZFYVE26 GAS1 GIT1 STING1 RSAD2 CLK4 C2CD2 GTF2A1L TUBA1C CALHM6 MROH1 KCNMB1 MAPKAPK5 PHF2 COL1A2 DLX3 GFRA1 KCNT1 NHS PDK4 AGRN LRRC34 TXNDC9 HOXB2 UNC5A DDX41 PAX2 NGFR BLOC1S2 PXK CDH2 KLHL31 LASP1 NKD1 PIM3 DDX6 ZER1 STAT2 CNOT12 PLIN2 FER1L6 ASPN FCER1G ZBTB38 TK2 MEOX1 THY1 FKBP5 PPP1R9B PIGA CALHM5 FOXD3 PARVG AAGAB TMPRSS2 COX7C AFDN ROCK2 RGS7BP CNTD1 PCDH7 TMEM135 LEF1 ZC3H11B TRPS1 TBX22 PHF11 PDE1C VPS33B DEF8 ITGB1BP2 KCNJ3 TRPC7 GBE1 PTGES AGTPBP1 SLC26A4 SLC35E1 CASKIN2 DNAJC6 THOC2 FBXO9 ACTL6B LAMB2 NHLRC2 DRAM1 COA7 KCNA2 INSRR F5 SMYD5 SLC1A4 SOX9 ZBTB37 MYD88 UNC80 STRN3 ERCC8 FJX1 ST6GALNAC5 CNMD RPS23 TBXAS1 RBPJ MIGA2 KRT222 CD74 IFITM10 MLLT1 NMI CTSC MFNG FRMD6 NDC80 C3 MAP3K7 GPN3 LCMT2 MTOR NPC1 NRSN1 QPRT PARP12 STOX2 SLC25A33 CRISPLD1 P2RX4 IPO7 LPAR2 MXD1 EFNA5 BLK PCYOX1L IFFO2 AKT3 KRT14 KCNMA1 LSAMP TRAF3 CD34 DTX3L C3AR1 RGS2 CHPF2 ASB18 SMCHD1 KCNT2 PPFIA2 SIX4 AIP JAKMIP2 SDK2 PLA2G4A APCDD1L CYBA CACNA1C NAV3 UNC5B LTBP2 NFIC PCDH12 RORA P3H4 MID2 SALL3 BRAF TACC1 CYP1A1 NHERF1 PCDH15 SDK1 IGF2BP2 NT5C3B MOB3C ATPSCKMT SEMA6D TRAFD1 SPON2 PRIMPOL ANKS1A TRIM54 DAB2IP PSTPIP1 UHMK1 NT5DC3 SNN EBF3 RUNX1 ERCC6L DYRK3 B4GALT2 BCL2A1 IPMK DNAL1 PLEKHG1 CYSLTR2 SPI1 ZMIZ1 CDC20 TTLL7 CENPE NTN3 HTR7 SPTBN1 ZBTB41 TXN HMBS MARCKSL1 TMEM175 SLC35E2B HSPA5 TECPR2 CCDC88A USP40 DVL1 ENDOV CENPF ZNF521 CDT1 KIRREL1 EED TWIST2 ADH1C ARID2 SMAD3 ZCCHC8 VCAN ARPC1B GOT2 GLRX MRPS30 CPXM1 AUTS2 PTPN6 EEA1 ROCK1 SPARC KLHL30 CRYZ USP13 ST6GAL1 PLK1 SEPTIN8 P4HA2 KMT2E HIC2 SLC45A2 FOXG1 BIN1 IRF7 SVOPL ZNF638 TBX21 SERPINH1 ELN SERPINB1 CCDC28A TNFSF10 LHCGR C9orf85 CDK18 BAG2 NAPB JADE1 SPSB1 IFI35 ASS1 BASP1 UBE2Q2 RNPC3 DACT2 NTS GNPTG GHRL SLC11A2 ZBTB20 DUS3L HNRNPAB KCNG4 SERPINF1 LMOD2 EBF2 C11orf16 DNAAF19 LYRM7 MYL3 ATP6V0A1 MSANTD3 HDC DOCK10 ATF3 MRPS23 NFYA RXRG CAMSAP1 MCTP2 PMVK POLR3F ATP11B BCL2L14 LPCAT1 TMPRSS9 IL10RA PDE7B ZFP36L1 SPRED1 NBAS TRANK1 ZFAND5 NFIB CBR4 PLCXD2 BICD1 DCTD HHEX EML6 ARHGAP29 B3GNT7 AOAH ENTPD1 PCTP WFDC1 RHOJ SNX10 FSCN1 NEXN POLD3 LEFTY1 ELK3 BDP1 DENND2D RUNX2 ECPAS BIRC6 RAE1 TRAPPC13 ATF1 NR6A1 VAT1 YWHAH USP34 ANKIB1 MAFB CMPK2 LYSET SCPEP1 TBC1D25 PHF20 CTSS FBN1 TOR4A NFKBIE MBP ANKRD9 STEEP1 MAPKAP1 THBS1 CYP26B1 HMOX2 C1QB TRIM8 BRWD1 LY86 ATG16L1 CYP1B1 EIPR1 GPR142 CCND1 PLA2G6 IFITM5 FLRT2 MOV10 MAB21L2 HEG1 SEPTIN5 ACSL5 LRIF1 TRIM25 MNT CHCHD3 DIXDC1 ADAR CHUK RRBP1 FANCM PURG TMEM38B RIN3 HELB RBIS CFAP70 PTCHD1 PPP1R8 PNPLA8 RHOBTB2 IRF9 CCDC102A RIBC2 FTSJ3 INPP4B PDLIM4 IHH VAV2 CAMKK1 LRRTM3 EML5 PKIG ATXN1 ATP5MK AGBL1 MT-ND3 SLC68A1 SGSH UBE2C HIP1 MITD1 ADORA1 PLD1 NCOR2 NCALD NAV1 RPS6 FIGN IGF2BP3 KIAA1328 PTCD2 CNP ALOX5AP ATP10A PIP4K2B IL22RA2 CABIN1 CNPY3 CCL19 CRP GOLGB1 BCL6 TMTC3 CADM3 SP5 CACNA1E S1PR2 SRPRB SLC25A30 KLHL10 UNC5C PTBP2 RAB37 FKBP8 FKBP10 SCIN DIPK2B PRKAG2 PRDM15 FBXO32 MMP15 SLBP SERPINE2 EHD3 DCLK3 CHSY1 CENPO ESPL1 LRRN4 TAP1 BORCS5 TMEM140 MGST2 CD14 NPTX2 NPTX1 BCAP29 HOXB3 GCH1 CHRNA6 ANKRD44 SAMD5 CXCL12 CSF1 TNFRSF8 MTSS2 ACSS3 BBS7 MYO1F CCDC186 EBF1 SUV39H1 POLL SCNM1 AFF1 TTC7B SDC2 STAT3 CYP39A1 PLXNA2 FIGNL2 KIF5C DNM1 PDE8A TIPE3 ZCCHC4 POFUT3 TULP1 MYRF USP53 NOAZFP RIMS4 TBX1 LMO2 SIM2 PLCB1 IRF8 HSPB3 CLMP KCND2 PRAG1 COL3A1 TMEM100 ZCCHC24 MGAT4C EIF3G GSDMA DBN1 TNFAIP2 COL2A1 RACGAP1 CAMK4 MSX1 SNX22 COTL1 ARVCF MGAT4A ZDHHC20 ADA AARS2 LRRK1 GDF11 AQR PANX1 TRIM23 NUAK2 CTNNB1 BRPF1 ZFHX4 LPL DVL3 TEX30 TPX2 STX12 COL6A2 FBXL22 STK32A WASF2 MFAP5 SLC9D1 CD200 NR3C2 RPF2 CD83 PLXDC1 FGF13 ATF7IP RYR2 S100A11 CNTFR CKAP2 SLC51A LOXL2 MECOM NR2F2 MAP2 PER2 DGKH PLAC8 ATRX IRF1 KMT2C CRYGN ALKBH1 ANO4 AGO3 RNPEPL1 COMMD7 SERPINB11 C1R EFCAB14 LHFPL5 DEDD PLOD1 FOCAD PRRX2 SLC10A7 CCDC167 FMOD L3MBTL3 RNF8 CD40LG TCF20 PLAA ADCY7 NAAA GNG2 RFESD RNF149 PDE5A LAMA4 POGZ RFX2 DNAAF2 TTC21B LRP1B ASPSCR1 EPHB1 TRAK2 DIPK1C STAT1 ACAP2 HACD4 RYK PANX2 SNED1 ZFYVE21 PIEZO2

Column: mmc1.xlsx-Table_S2-Unnamed_1
Genes (959): DBN1 LRRC15 ECH1 GABRG3 FAT1 RUNX2 EEA1 ADAMTS17 GATA3 KIAA1328 EML5 IRF1 COMMD7 TLR3 IQGAP1 ETV6 SCN4B KCNG4 URI1 REV3L FAM13B MCRIP2 ALDH7A1 TTC21B TRPC7 SPRED1 CAPN6 COMMD6 NBL1 DIPK1A GRP SUPT6H RELA LMBR1L EIF4E3 MARK3 TGFB2 MND1 FBXO34 KCNJ5 TMEM86A FABP4 SSTR2 MAP6 MCAM SLBP SLC35C1 NIPA1 NR0B1 ACP3 RHOG TRAF3 SVEP1 MECOM ORMDL3 ANLN RUNX1T1 RGS11 PARP12 PLPPR3 NT5C1A FILIP1 TMF1 CELF2 ADORA1 ALKBH2 ANKH GDF3 MID2 PRRG4 DNAJC6 SCN9A JADE1 KDM1B SOX18 TBX6 KPNA5 TM4SF19 DPYSL4 EIPR1 XPA RNF8 IMMP2L DST AGTPBP1 DCTN3 SHLD3 TCF7L2 SERPINB1 TNFSF15 CENPF HIPK2 PRTG RPS15A SLC61A1 GTF2A1L DDX60 CNTNAP5 NBEAL1 SLC27A6 FIGNL2 AP4B1 SCD ARMH3 FBLN2 SDSL STOX2 EGR2 AZIN2 TMEM167A MLXIPL SNRPA1 ACTB CNPY3 ABCG1 SLN IRF9 TACC1 UROC1 DENND1B BRWD1 TMEM94 G0S2 SLC25A4 DTX3L SYNCRIP LY6E SYNC MTERF3 SBNO2 STAB1 HTR2B CAMK1 STARD4 DYRK1A TMEM242 NT5E SPRY1 RBP5 RIPPLY2 ACAA2 CREB1 MANF TPST1 TM6SF2 STAT3 ACAT1 NFIB ROR2 SYT16 IL11 ADCY8 RBP4 RBL2 NDUFS2 IRF7 RPS23 GPR156 PLCXD3 AMPD3 CEP85 ATG7 HJV SLC1A2 DEDD ATXN1 HLX RNLS COL12A1 PRKDC HEPHL1 ZCCHC4 PLIN2 CFAP70 SMOC1 ADAMTS19 KRT14 CCDC127 CYP11A1 ACVR2B CRP NHLRC2 PER2 SNX9 DIP2C CLIC2 NOTO GNPTG COL14A1 POLR3K KPNA1 PIGF VIP RXRG MYD88 PAICS PDGFA TGFBRAP1 DUS3L SLC46A2 VIRMA SYNE2 TIMP3 LRRTM1 LRRC2 TRAF6 S1PR2 C10orf71 EHD4 CCND1 DHRS4 NACA MARCKS TMEM79 NSA2 KLHL28 PDE1C RARRES1 BCL2 ASPA NCBP1 SLC40A1 ACAP2 CAAP1 DENND2D UBE2W TRAFD1 FOSL2 TUBA1C ZNF521 F2RL1 CARNMT1 CELF1 C9orf72 GMNN BLTP1 NDUFA8 MYOM1 FAABTP SLC38A2 HSDL2 RPL38 PXK LLPH TBC1D8B RORA HSPB2 MACROH2A2 EFR3B HACE1 MBD5 CNN1 ALDOB PEF1 DIPK2B ZER1 IER5 KCNMA1 KIT CAMSAP1 FCER1G NADSYN1 CLTA SAP30L ALKBH1 CSMD1 FBXL8 SRGAP3 PAX1 TMEM186 EHD3 RIDA CALHM6 IGF2BP2 NOS1 S100A10 IFIH1 RFESD MBNL3 CCDC91 BBS7 ABCA5 TMCC1 NEU2 SMIM18 RPL29 HAS2 RPS6KA3 USP13 POU2F1 APOO TCF20 MOCOS TNFRSF8 CDR2L ENDOV STAT1 TRPC4 MIS18BP1 LEFTY1 ZBTB41 BMPR2 DNAJA4 MRPL17 HIC2 SLC25A30 PGAP3 NCAPD3 DVL1 CEP68 HPD KCNMB1 CKMT2 SNCAIP CUEDC2 SPON1 RSL1D1 BCL2L14 KMT2C MBP CACNA1C PTPRS HACL2 KLHL15 WARS1 SLC25A29 BLTP3B KLF5 STING1 WDSUB1 PPRC1 GTF2H1 QRICH1 GBE1 RNF180 MITD1 UBE2K SDC4 CCDC50 PRDM10 SRP19 MAP3K7 RUNX1 ZNF710 KPNA2 TSTD2 GCH1 PRKAG2 CGN NR6A1 PTGFRN RCC2 CYRIB MCU PI4KA DCTN1 DAG1 PLAU MAPKAPK5 RNF145 ANGPT1 PLS3 TAMM41 NWD2 CALB1 CCNC TTC17 PCMT1 HINT3 PLCH1 NDUFS4 MRPS30 DNMT3A MBLAC2 PKD2L2 CREB5 HSBP1L1 GPATCH2L ARAP2 GARRE1 DCLK1 GAS6 BSN ZNF76 FGF13 RIMS4 MPZ NMNAT2 AURKA DHX58 NCEH1 TXNRD3 TTC7B TMC6 COQ8A MCTP2 S100A11 SMCHD1 PDCD6IP PPWD1 COX5A NCOR2 GPN3 PIK3C3 ZNFX1 TRANK1 CCL19 TMEM135 KIF5A TRIAP1 HDHD2 ARFIP2 ADAMTS12 RHOQ PANX1 PANK3 CMPK2 SLC2A12 TRAPPC13 FAM174A SLC35G1 NIT1 MAP3K14 PANX2 PRKAG1 TMTC3 ST8SIA6 MRPS27 FAM180B ACTG2 TAP1 PABPC4 RIC3 RHCE PHYHIP ROCK1 MTOR OXSR1 TASL ZNG1A FRMD3 JOSD1 FBN1 ARHGEF17 HEG1 COQ3 SLC4A10 SLC16A7 PLIN3 ABCG2 CEP120 CRYZ POLD3 DRC11 GIT1 TMEM38B ACMSD LATS2 ZFP36L2 WDR35 ARMH1 RPS13 TRIM8 LRP4 COL28A1 LONRF2 MED14 SNX2 CNP EPDR1 GLIPR2 QPRT SIN3B TXN VPS54 PECR B3GNT4 CREBBP ABHD14B CHRNA6 RNF121 C2CD2 FNDC3B DZANK1 UTP15 SLC68A1 MYCL ATP6V1G3 SOX11 GIN1 KLHL23 UNC5A SEMA6B ARFIP1 SLC35E2B DRAM1 ADAR PLEKHN1 PEX5 SEPTIN5 KCNB2 SPATS2 TBC1D25 ANKIB1 RCAN1 UGGT1 RFX2 GTF2A2 RFX5 HSPB8 CCL4 PHKG1 XYLT1 SAMD5 SYNE3 IFITM5 MAPDA SPSB1 IFI6 PKN2 MRS2 LYG2 HOMER2 LYRM7 VPS16 NBAS RHOT2 CDH20 HOXB2 LPAR6 MX1 ABCA4 IFIT5 PMVK SMC6 SEMA3B NUP210 PIK3CB BFAR MYH10 IKZF2 TAPBP USP8 CD151 ERLEC1 CR1L HRH1 NT5C3B EFR3A POP4 NPB ABCA1 PHF11 TRIM23 POFUT1 PLCB4 AKT3 CDC42SE1 LAMB2 NAA35 CDKN1A SNRPD1 ST6GALNAC5 AP4E1 KRT17 VAMP7 THRSP STAU2 ZNF346 KIAA1549 IFNW1 CCNDBP1 SLC9D1 DUSP29 MST1 VSNL1 L3HYPDH SH3BP4 SLC51A PSIP1 RIBC2 SRSF5 ACKR4 TCERG1L ETNK1 PKDCC CIDEC SLC25A46 PCBD1 SNN KIRREL3 NHSL3 SOCS7 RASL12 SNX18 SLC6A6 FYTTD1 NFIA HGS ACSL3 FRZB ZNF638 BNC2 SH3TC1 C3 SCN5A MFAP5 PLA2G6 JDP2 HLCS MICALL2 MBIP OR5AS1 HS2ST1 ZNF703 BCAS1 CCDC167 SOCS3 CLCN3 FSTL3 CCDC88A CAV1 HEXIM1 UHMK1 DIO2 NMI ERC2 SNX3 CKB EBF2 ANKRD9 RASEF KLHL5 CAMK4 DPH7 APOD PDE1B PPFIA1 TRABD2A CDC27 LHFPL5 HOXD8 C5orf22 SEPTIN11 CLCN4 TOGARAM1 TOP1 TNFSF10 POLR1E OST4 CSF1 TUBGCP3 SHANK2 CNOT7 TOR4A GLG1 EPS15L1 CCNF MGAT4A SC5D ZFP36L1 LRRC34 ARPC5L NEU4 ADAMTS5 STAT2 KL ATPAF2 ADPGK NMNAT3 NPM3 IFT52 CGNL1 GOT2 YTHDC2 PUS7 CDC20 BRAT1 IFI35 SP5 ENTREP2 QSOX1 MALT1 BIN1 KLHL30 DCAF1 PDGFRA ACBD7 GATA6 RCAN2 RHEB PIP5K1B ARK2C FOCAD PDLIM1 GRIA1 TRIM14 AK6 CCDC149 SERTAD2 CYP26B1 FAM168A RHOJ KLHL10 NFYA IL4I1 TBX4 TBX22 CX3CL1 RPS16 TMEM178B PPP1CB LIPG OXCT1 BRD8 FRMPD4 CKS1B ST3GAL6 TTC14 ARHGAP11B PFKM SQLE IGSF21 RPUSD2 RHOBTB3 FER1L6 TP63 SLC47A1 ARHGAP29 NSG1 HCCS IPO11 HSD17B4 RAB11FIP2 LY86 RRBP1 TMEM168 TBX1 IDUA AQR FOXP2 NETO2 CDH4 MGARP TRIB2 FIGN DOCK7 DLAT SLC16A5 BEND3 KIN CRB1 PPP1R10 DLL4 ACOT9 ABCD2 PKIG PLEKHA2 PLAA NUP155 STMN1 TENT5A GOLM1 WDR7 IL12B SPG11 APBA1 CST3 DDAH1 HSPB7 NRIP1 FOXG1 TMEM116 TK2 BHLHE22 CCNK FTSJ3 PDE5A PIAS1 COX7C MBNL2 CXCL12 CD34 SOX9 EIF3G GLRX WNT2B TNFAIP6 ROMO1 ABCC6 SV2B COX14 RMI1 PDZD2 ZNF511 PNPLA8 BIN2 HMGN4 SFRP2 RELCH RAB9B CTNNB1 KAZALD1 ADA USP54 METTL25 SLC6A2 PRXL2A CIP2A SRC LDB3 PHF20 SLC45A2 CACNA2D1 UGCG EBF1 ZP1 GALNT10 RPS6 HDC CKAP2L SOCS1 TMPRSS9 RBM43 TMEM100 MYBPC3 SIX4 ANKRD44 BPNT2 ATPSCKMT IGF2BP3 ZBTB37 PRDM15 CNTNAP1 RASL10B CDKL1 ATOSB NLGN1 RD3 SNRNP25 PPIC PLXNA2 OIP5 RAPGEF2 PLCXD2 CLDN1 ZDHHC5 POLRMT LRMDA SUCLA2 DHX29 TBC1D8 PRRX2 MARCKSL1 CHERP PIGA ADGRB1 WIPI1 NUCKS1 GSDMA EFNA2 CAV2 MRPL18 TGM2 AMN ASPSCR1 TADA3 SCAMP5 BRAF BCL11B MROH1 MCRS1 DIP2B PLCD4 TMPRSS2 SOX8 KLF13 XPNPEP1 AASDH ZBTB20 DYSF CAPN15 FAM219B LYSET PNPLA2 NOAZFP ITPRID2 FXN ZDHHC20 MTMR7 DNAAF2 CD14 DGAT2 ARHGAP21 MZT1 MMP15 SLC6A17 STEAP3 SUSD4 NT5DC3 GNG10 HELZ2 LRRN4 CDO1 CCDC102A NSMAF AHCYL2 PROS1 RIOK2 MSANTD3 SPTY2D1 RMND1 PIGL JCHAIN ITGB7 RGS7BP SNX22 DDR2 CCNI2 BATF3 HEBP2 GALNT15 ECPAS ARL8B C9orf85 CHSY1 SACK1B MOV10 CIT RAD18 PAQR9 TIMM10 RIPOR3 SETD7 MYL1 ATP13A2 ATP5F1D CD38 GFM2 CYP20A1 RPF2 ATP11B GGA3 WIPI2 CYP39A1 PLXNB2 MRPS18A P2RX7 HAPSTR1 PHF20L1 PURG INIP CLASP2 CCNG2 NEXN SNX10 POLE3 RPS6KL1 PNRC1

Column: mmc1.xlsx-Table_S4-Table_S4_Genes_of_each_module_by_WGCNA
Genes (294): ADORA2B C8A OPA1 EMP1 FAM162B TTR SCAF11 WDR7 SANBR DIO1 CFI SLC1A1 PTBP1 CALCRL KRT5 SULT1C3 CYP24A1 FAM3D TMEM9B NLGN4Y FADS6 C1QBP BTBD10 PLEKHH2 PIGV WDR1 PODN GC IRF4 UROS ORM1 HAO1 NOXO1 TXNDC11 FETUB SLC25A21 FEZF1 POLK MAP1LC3C PITX1 RDH10 PDLIM3 FTCD TSSK3 SBNO2 RIOK1 SERPINB5 GNE XPNPEP2 ANKRD1 APOB RPL22L1 IL17RD ATRNL1 TMEM52B HABP2 DPYS GRPEL2 DOK7 BSPRY PLS3 NMS GLCCI1 ANO2 PGLYRP2 PIP5K1C SLC16A3 MYOG DALRD3 MGAT5B ATF3 SERPIND1 CLYBL KMO CC2D1B UHRF1 DNAJC22 AHSG TGFBR3 CNN1 C6orf132 LRRC14B GABRA4 KRT18 RLF DBF4 ADH6 SLC20A1 ARC GLIPR2 BACH1 CYP1A2 NUP153 SAXO2 HIPK2 DLGAP1 CYFIP1 LBH ARL14EP ELN FGG MTA1 SERPINB10 HIVEP2 CPB2 GIPC2 PPP3CB SRSF5 GPR155 PPAT HSPB9 WFIKKN1 MTTP TMEM68 SGMS1 KCNC3 HAAO F2RL1 ACTA1 SERPINC1 ENKUR RNPC3 LGMN F3 TDO2 BEST3 MBL2 RGS17 F5 SCG5 SHISAL1 GATD1 CTTN HCN1 KRT23 LRFN5 NME4 GCNT7 GFRA3 SMPX SLCO1A2 RGS16 SLCO1B3 COCH FBP1 RCAN1 CORO1B XIRP1 PLA2G12B P2RY4 NARF TM4SF4 REN DCTD GLI3 FOXA1 AGXT TTC19 ALB MYOM3 FAP MIER2 TUFT1 ABCC5 SIX3 SYNCRIP TGIF1 KNG1 IRAK2 UGT1A1 FSD1L CRNN AVEN ACTR3 FGB NT5DC4 PDLIM5 AGT MASP2 ADH1C GLDC SLC2A2 PRPS2 DUSP8 APOH TUBB6 SLC22A5 TEDC1 DLGAP3 ATP7B RGS21 APOA4 PROM1 GMNC LYPLAL1 PCK1 LDHA LATS2 DONSON CABLES2 AOC1 IFRD1 IL1RAPL2 DPYSL3 HOMER1 APOC3 IGFALS RTCA KLHL40 GYS2 DLGAP4 ALS2 ABRA CDH1 SOCS3 DNAJC6 PPM1A DEPDC7 PRRG4 VWCE JMJD1C SERPINA10 TMEM182 FOSL2 HERC3 F2 NSUN2 SCARF2 EIF2B5 CREB3L3 ADNP SPG11 RASGRP1 SLC15A2 SNAP29 HELLS VTN DIO2 KIAA1671 NR5A2 PIGR PRSS56 LIPG PKLR WASHC4 SECISBP2 PNPLA8 ALDOB ANKDD1A CCL20 PSPH C8B AMBP MYSM1 PCSK1 PKP1 ITIH2 ACSM3 TNC AMPD3 MAT1A HAO2 CYRIB NRBP1 FGA TTLL2 HGFAC MET CHM HMBS SGMS2 FGL2 NRAP FFAR4 GSTA4 GLUL CYP3A5 SLC1A2 CHRNA2 RAB3C NYAP2 KALRN UBL3 TAFA2 AMIGO2 GSAP GHRHR TNFRSF11B CXCL8 GLP1R EPB41 LRSAM1 NMU UBFD1

Column: mmc1.xlsx-Table_S4-Unnamed_1
Genes (1194): RPL24 MED24 PSIP1 PGAM1 SMARCC1 PNISR SREK1IP1 ATRN HMGB1 LIN28A KLHDC8B RHBG PLA2G10 TGS1 ITGA4 GPR87 RBM14 YTHDC1 TTF1 GPX1 RBM8A MYLK2 TRIM3 KLHL1 JAK3 PLA2G12A PPIA MRPL3 AKR1A1 ELFN1 LPXN MGAT4A SBK1 WNT3A COL9A1 KIF27 TMEM208 MSANTD4 TNNC2 KCNT1 SLC4A7 ALDH18A1 PTBP3 UCP3 AP4S1 PDZRN4 ADGRB2 CEP128 NRK ESR2 USP1 NKAPL NCAM2 PIGS RTKN2 CYP1B1 FYN SLC4A5 EXD2 POLR3A KCNT2 TMCC1 RBP2 EBF2 CACNA1S PRKD1 WAPL CLSPN AKAP9 PCBP4 ZNF692 MARCHF4 POFUT2 SHKBP1 RBMX2 CHCHD10 WIPF1 BRD3 KRR1 CEP57L1 TOP3A SMARCA2 GREB1L MMS19 CCDC102B ESF1 CEP76 NEU3 RFWD3 POGLUT3 FYB1 HS3ST6 SRRM1 CPZ VWC2L DDX52 KCNQ1 ZNF831 ZAR1 ABHD18 SLC26A4 USP43 POLE4 PDZK1IP1 SCNN1A GATA2 TMEM41B SAMD14 KCNV1 PPIG HECA NME8 TPR LAMB4 CDK11B RBBP6 UPF2 ATXN7 CASP6 SERP1 OTX1 ENTREP1 C8orf34 EFNB1 NVL SEC61A2 KIF9 SYNDIG1 GAL3ST2 PRDX4 OPTN AP3B2 MPHOSPH8 FGF9 GABRG3 ABHD8 DDX24 GNB3 AMOTL2 CWF19L2 ZAR1L IFT172 PHF6 NXNL2 TTYH2 IRAK4 GP1BB ZBTB34 LACTB PLCXD3 MECOM WDPCP TENM4 RBMXL1 RC3H1 CHD7 JARID2 TACSTD2 TTC3 SAXO6 OFD1 WBP2NL FGD5 ADAMTS18 GOLIM4 CILP2 VRK1 FMNL1 PGC HLF ACAP3 MANEA CSRNP3 INHBB GNRHR CFAP161 ZNF236 TMEM158 LETM2 PDIA2 SLC31A2 CD24 PGRMC2 LNX1 HMCES NUCLEOLIN MYO3A LRFN1 NPS MAMDC4 SPATA22 FES ADA2 ILF3 PAX2 ARHGEF6 CHLSN CEP89 MIGA1 UNC79 SLC12A7 CBY2 ELL ABCB6 SCRN2 LYRM9 SNAPC1 GALR1 QTGAL COX15 FA2H TIMP4 N4BP3 ERCC5 NEUROD6 NOS1AP TASOR2 ZNF362 A4GNT LRRC43 PAK1 LRRC56 ADCY3 SPSB4 INPP5B DENR PAQR3 RPS28 PTPN5 PNLDC1 KMT5C IFT54 MIF EPHA3 TAGLN TNFRSF25 DOCK1 MSH4 OPRL1 LUC7L RNF224 SLC6A2 UTRN SLC9A7 RNF5 LPP DPEP1 MBTD1 TPGS1 GPR82 SEC13 VWA3A TNIP2 SLC26A1 REXO4 LNPEP SQLE SPCS3 PPP1R12C MEPCE HESX1 NEO1 SHE SLC7A9 SLC27A3 NEK1 RELL2 ZFC3H1 SOX5 MYO1G COX14 EVA1B PTH2R ATXN2 G2E3 BRAF SHMT1 CPLANE1 MATK TMOD4 SSBP2 GCG RPSA2 MAP7D1 FHL5 RTF2 CYP17A1 ITGA2B AKAP7 HDGFL3 XYLB SSB MLNR RLIG1 MPP2 SLC26A6 MAP7 PROZ SYNE3 CHCHD1 TMX4 MRPS24 ARID5B ST6GALNAC4 RAB40C H3-5 AVPR1B EPHA7 ADGRB3 LRTM2 PPP1R42 HMGCS2 SLITRK6 REG4 GTF2H3 TSPAN5 SRSF6 SPATA17 ULK3 ITSN2 TCTN2 HNRNPA3 NR2F1 MYO3B BRCA2 TH PINX1 CSDC2 MT-ND3 LYAR RGS20 ATOH7 MASTL STAC TMEM237 PLCB1 DYRK1A DDX10 CLK1 UQCRC2 ZP4 SLC52A3 POLE3 SFSWAP HIF3A PRKAG1 CNGA1 ANXA2 PCDH17 CFAP77 ABLIM1 RCBTB2 CFAP69 KLF10 XRCC5 PTPRC TMEM161B RAB11FIP3 TANC2 CALCR IHH ZNF423 DHX37 USH1C CASP8AP2 ZC3H15 USP33 ANKRD33 CYP2R1 OMG SPINK7 POLR1F SLK GUCY1A2 TCERG1 UBE2M TXLNG SMIM5 HECW1 S100A6 BGLAP MCPH1 ZNRF1 GPR171 MYO7B PIK3CA UBAP1L DPP10 SPINK5 SNX20 CEP135 LRRC61 RAMP3 COBLL1 ADAM20 CCDC122 RGS6 AQP1 RIMS3 NEK3 CSRP1 ABCD4 PRKCD DDRGK1 RD3 NPHP4 BMP10 TEPSIN G6PC3 FAAP24 DDX6 ANXA10 ARIH2 RWDD3 RSBN1L NTNG1 UPB1 ADAM11 MEX3A PHF2 PUS1 PTGFRN SLC6A19 IL7R ADAMTSL2 SLC23A1 VGLL3 TRPM8 TEKT2 PDE4D SLC24A1 PCARE PACSIN2 DRD1 RABEP1 ARL6IP4 SLC4A3 PPM1L GOLGA1 GPN2 SCGN LGALS3 PAK1IP1 UTP23 SCYL2 ELAPOR2 PTPRD CFAP221 NAV3 ARL14 TMEM167A SNX21 IL11 CD28 ABCA12 RILPL2 SETD6 RBM26 NR1D1 TMEM130 NOS2 UBE4A PTGS2 TMTC3 GNG4 SLC4A4 NR2F2 CCDC12 KCNG1 SLC2A11 PLLP ATAD5 BRF1 CDC42EP3 WDR41 GATA6 POLG BTBD8 CDH9 ERICH1 EDEM2 CEP162 APPL1 NTRK3 TENT4A C1GALT1 QSER1 CCDC66 RBM6 VPREB3 KPTN SYT14 PCM1 RNF44 KAT14 PDE9A SHQ1 GRIA4 C5orf34 ADAMTS15 SLC5A9 AMY2A C12orf43 CDH23 MAN1C1 DYNC2H1 KLHDC1 SACK1C STXBP5L PDZK1 RBM41 TMCC3 GPLD1 TTYH3 DNAJC2 F7 CNTRL GPR142 FKBP2 ZCCHC24 AHI1 C9orf78 BIN2 FGFR3 XYLT1 STAT5A TAFA3 MBLAC1 NUP85 PDE5A AWAT1 HSD17B3 ENTPD5 TBC1D24 ZBTB39 CHRNB3 PLCG1 MPHOSPH10 TOX2 MIPEP GATA3 PSMC3IP KRT40 IDH1 REEP6 LRRTM1 LARP1 NT5E ZFHX3 PRELID1 SLC68A1 CPA1 DHX29 GPX3 KMT2C MFAP2 JCAD CPE MACIR CEP131 KIF2A TSHZ2 MAP3K12 GPR153 KIAA0232 TAFAZZIN NUFIP1 MICU1 SPTY2D1 RBBP8 FNIP1 KANSL1L TCF7L2 CHL1 GTF2A1L HPCAL4 NAALADL2 RASSF9 PRLR NOS3 CBLN3 NPR3 WDR6 CNOT8 HAS3 KIF12 ACTN4 CDC123 C1orf35 SOX2 ZFHX4 SKIL PADI2 PIWIL1 XPO7 WFIKKN2 RPL14 GJA8 RPGRIP1L SSTR4 ZZZ3 METRN ID1 COLQ CCN5 GRK2 AFAP1 LETM1 ANXA13 CAMSAP2 RYBP KIN FOXN3 SCN8A NR1I3 NSMAF LRRC34 GCC2 NIPAL1 TEAD3 SLC61A1 TCOF1 FHOD3 LAMA1 FMN1 DPP4 CENPE ANO3 SMC4 KCTD15 PDE7A CACNG2 RNF32 MEF2C IGF1R GSG1L RPL8 ODF2L ZBTB1 PORCN DGKQ CGNL1 AKAIN1 KLHDC2 CCDC112 TEKT5 SLC26A8 CD276 EGFR ALKBH5 NECAB3 MFF ARID4B MRAS TINAG GRIA3 AGMAT AKT1 BCL2 ATF7IP PTPRQ ADAT1 ROCK2 PTPRB TNNT1 SUDS3 AAK1 EPS8L3 SPDYA KLHDC8A UBN1 PLCE1 EXOC1 CDH19 CBX6 XPC MYT1L GRK4 PHF21B CLEC19A DNM3 LMOD1 PLSCR5 EFNA2 PCDHAC1 MARK2 TMEM245 CTBP2 TMEM63C SUN2 DSP CREBRF KIZ KLHL4 DGKA CHAF1B BAZ1B PAX5 CERS3 THRAP3 TLCD5 CSAD HSCB DCDC2 BRSK1 DERL3 CFLAR SLC3A1 PRSS12 LRRCC1 TYW2 CSGALNACT2 KCNQ2 C2CD5 LRRC71 STK11IP UBE2I SIRT2 CYP26A1 CD248 CNIH1 FRMD3 MYBBP1A KBTBD11 PIAS1 MED23 LEMD3 FRYL MPC1L DNAJC15 SLC6A13 COX6A1 TET2 AR HOOK2 DCLK3 CTDSPL TEAD1 EFNB2 GUCY1B1 TMTC2 SP4 RPS2 CGN ZNF319 MEP1A MYT1 ANGPT1 NAF1 ALDH1A2 MGAT4D ALLC RIMS2 AICDA REV3L ADGRG6 PRKN PLK2 FBRSL1 ATF2 EGF SLC6A20 GALNT9 SYNM CCDC125 LARP7 TRIP4 GXYLT1 RPS6KB2 RNF19B SREK1 LARP4B KCNK2 SLC9A6 CSNK1A1 KMT5B CCDC88A CHRM5 TM9SF3 PRDM11 DOP1B SMIM18 ANKRD13D DDX46 PDE6G PROX1 CELF2 VIL1 RAB11FIP4 IL21 EEA1 SAMD4A NOL8 SMC2 TTBK1 PHF20L1 SFTPC TAF3 AIG1 TMEM174 TRPT1 LUZP1 RAPGEF2 SAMD12 CIRSR PHF14 DCAF15 RXFP1 CTRC LUC7L3 CABP2 ELAPOR1 ACER2 STRADB CCDC148 CNTLN CFDP1 SYT8 INO80 LENG8 NOXA1 DTNA RASAL1 COX19 RFC1 SSPN KCNE2 CPNE7 SNX25 RNF212 PPP3CC PDE6D CEBPZ FBLIM1 PHACTR1 TNFRSF11A THAP10 IL5RA INVS TAB3 UBN2 EIF4A2 RIOX2 PRPF40A IL17D IGFBP5 CHAF1A DNAJB4 CORO6 DYTN ZNF292 USPL1 ST3GAL1 SLC16A6 EXO1 CHD2 MIP AADAT KCNK13 SLC34A2 CCDC18 BRD10 TMEM254 NEMF NRDE2 AMER1 FGFBP2 TMPRSS7 TMEM214 MRPS21 LARP1B GRIN2A RFX3 SLC9A2 TUBGCP6 CHGB DOCK11 MCF2 RAB11FIP2 STRA8 YWHAG SPIC POU2AF1 TRMT1L IQCH KLHL38 ADGRL4 CCDC141 SLC22A7 AMT CNTN3 ARHGEF10 GRIK1 HIP1R JMJD8 IQUB SEMA6A PWWP2A RBPJ ZMYND11 PLPP1 POSTN TP53INP2 CYP2W1 RPAP1 PROCR CEP250 IGF1 PTPN11 S100A13 PNLIPRP1 ZNF282 WDR13 VMA12 CARMIL2 IL18RAP BDNF UBTD1 ROBO2 R3HCC1L IQCK YPEL4 ATG16L1 EFCAB5 AGK RAP1GAP NACC2 CCDC181 USP8 ZC3H11B KCNV2 REXO1 UNC119 SKIC2 DNAI7 TRAK2 HDX HSF2BP NRXN3 MATCAP1 PAPPA CDHR2 PDGFA IWS1 DOP1A NEBL ZNF148 TRPV1 ZFAND4 EIF4E DEK FOXL2 OPN4 DHX35 TACR3 ARSH HDDC3 COQ2 SEC62 CNTF GCK SLC6A1 NKTR KLHL5 MB GRIN3B TCF24 CNTN4 CHEK1 SPAG9 FSCN2 CABP4 IL10 MREG ZEB1 OR51E2 AMPD2 SLC35G2 ASAP2 NPVF ACVR2B OGFR EIF5B STX3 HSP90B1 GNAT1 C15orf62 GOLGA4 CCNYL1 NKX1-1 DLG5 STX19 MSMP DRC2 DNAAF11 PLEKHG5 PMEPA1 SLC1A6 CACNA2D3 JAKMIP1 POLQ PRRG3 PRLHR RORA SLITRK4 EN1 CUX2 SLF2 MMP28 LRRC42 INHBC CEP85L CDH8 CLTC CENPX OPN1LW SLC32A1 LTO1 PRKCZ FAM133B PSME3IP1 SLC7A3 KDM7A RBL1 KIF14 IGSF9 SETD5 RASSF2 WASHC5 CACNB1 METTL3 FOXP4 PRDM10 RASGRF2 RNF19A PIK3R1 CRYGN PPM1K MAFB CCDC137 RER1 SLC5A5 SLITRK3 MTMR11 PLXNA1 ENDOG MBP TCIM CSF2 AS3MT C14orf132 BCL11A TFPI2 B4GALT7 SBNO1 ARHGAP21 TRIP12 BASP1 CASK GSE1 FLAD1 MIOX AMH CCR6 DOCK3 TSPAN15 BUD13 SMC3 CNGA2 OSR2 SLC67A1 FOXL3 RAPGEFL1 NCS1 KCND2 SLC41A1 PCDHA4 NIF3L1 LIX1L KIFBP FOXC1 GHDC CC2D2A CTRL SSBP4 HAPLN2 TRIM71 AKAP17A PCYT1B CPSF4 RAPGEF3 MIIP SMC6 CFAP97D1 CCSAP CPS1 NOP14 RPL21 NUDCD3 VSIG1 SMC5 UBE3D IP6K3 CPLANE2 PPFIA2 JADE2 CDX4 CYGB FABP3 CUL1 PEX16 SACK1B CALHM4 INTS13 ONECUT2 KLF12 KLF13 CFAP58 HK3 TOR2A MAP2K2 CCDC71 RFC5 NIT2 TBPL2 MTFR1 CDHR4 IL12A NKIRAS1 HYOU1 FAM53B NPTXR KCNA10 UMOD SLC25A40 SIRT7 GRN NOP56 SAMD4B RANBP10 MSGN1 IFT57 SLC45A4 DAB1 UPF3B PLS1 MIA3 FSD1 PTPRU CWC22 RPGR PDLIM7 RNFT1 GGNBP2 SH2D5 LAMB3 KIAA1755 VRK2 CFAP126 NAIF1 CFAP99 PNPLA7 EIF2B4 MYO19 BRD7 TNRC6A RIN3 ENDOV LCORL NPY5R ISCA2 USP16 PFN2 RARG RERE RAPSN CCND1 SLC25A34 RHBDF2 OSBPL7 ATRX NEXN GGA3 LCA5L ABCB8 UGT8 PFDN6 FUT8 TBX4 HIF1A CTDSP1 GRAMD1C ADARB1 TMEM223
